Paper: PMC12616983
Gene lists read by software from the paper's tables and supplementary files (Rummagene). Names were converted to human gene symbols, whatever the organism studied; row order is not kept.

Column: 13062_2025_697_MOESM1_ESM.docx-0-CD44
Genes (11): ANPEP, CD34, CD9, CSF2RA, DPP4, ITGB1, MCAM, NCAM1, PECAM1, PTPRC, THY1
